Gene lists read by software from the paper's tables and supplementary files (Rummagene). Names were converted to human gene symbols, whatever the organism studied; row order is not kept.

Genes (7): C3, C7, C5, C6, C9, C2, C4A
Column: main.nxml--Code; main.nxml--Schiff_Base_Ligands
Caption: filtration was performed [22]. R1 and R2 of synthesized Schiff Bases were shown in **Table 5**  R1 and R2 of synthesized Schiff Bases of CC1C2C3C4C5C6C7C8C9

Paper: PMC9649975
